Paper: PMC5773682
Gene lists read by software from the paper's tables and supplementary files (Rummagene). Names were converted to human gene symbols, whatever the organism studied; row order is not kept.

Column: 41598_2017_18241_MOESM2_ESM.xlsx-Worksheet_S3-Genes_within
Caption: the HLA region were labelled with up to five annotated genes from Supplementary Worksheet **S1**  Supplementary Worksheets S1-S6
Genes (8): GPSM3, HLA-DQA1, HLA-DQB1, HLA-DRB1, HLA-DRB5, NOTCH4, PBX2, TSBP1

Column: 41598_2017_18241_MOESM2_ESM.xlsx-Worksheet_S4-Unnamed_1
Caption: the HLA region were labelled with up to five annotated genes from Supplementary Worksheet **S1**  Supplementary Worksheets S1-S6
Genes (5): HLA-DQA1, HLA-DQA2, HLA-DQB2, HLA-DRA, HLA-DRB5

Column: 41598_2017_18241_MOESM2_ESM.xlsx-Worksheet_S5-Unnamed_9
Caption: the HLA region were labelled with up to five annotated genes from Supplementary Worksheet **S1**  Supplementary Worksheets S1-S6
Genes (6): HLA-DQA1, HLA-DQA2, HLA-DQB1, HLA-DQB2, HLA-DRB1, HLA-DRB5

Column: 41598_2017_18241_MOESM2_ESM.xlsx-Worksheet_S6-Unnamed_9
Caption: the HLA region were labelled with up to five annotated genes from Supplementary Worksheet **S1**  Supplementary Worksheets S1-S6
Genes (8): HLA-DOB, HLA-DQA1, HLA-DQA2, HLA-DQB1, HLA-DQB2, HLA-DRA, HLA-DRB1, HLA-DRB5
